Paper: PMC8655033
Gene lists read by software from the paper's tables and supplementary files (Rummagene). Names were converted to human gene symbols, whatever the organism studied; row order is not kept.

Column: 41467_2021_27402_MOESM4_ESM.xlsx-HCS__all-ABCC9
Caption: genes have been identified that cause coronal craniosynostosis when mutated in humans5,7 (Supplementary Dataset **2**)  Supplementary Data 2
Genes (94): ADAMTSL4, AHDC1, ALPL, ALX4, ASXL1, ATR, B3GAT3, BMP2, BRAF, CD96, CDC45, CHST3, COLEC11, CRTAP, CTSK, CYP26B1, DPH1, EFNA4, EFNB1, ERF, ESCO2, FAM20C, FBN1, FGF9, FGFR1, FGFR2, FGFR3, FLNA, FREM1, FTO, GLI3, GLIS3, GNAS, GNPTAB, GPC3, HNRNPK, HUWE1, IDS, IDUA, IFT122, IFT140, IFT43, IGF1R, IHH, IL11RA, IL6ST, IRX5, JAG1, KANSL1, KAT6A, KAT6B, KMT2D, KRAS, LMX1B, LRP5, MASP1, MED13L, MEGF8, MSX2, NFIA, NTRK2, P4HB, PHEX, POR, PPP1CB, PTPN11, PTPRD, RAB23, RECQL4, RSPRY1, RUNX2, SCARF2, SCN4A, SEC24D, SH3PXD2B, SHOC2, SKI, SLC25A24, SMAD6, SMC1A, SMO, SOX6, SPECC1L, STAT3, TCF12, TGFBR1, TGFBR2, TMCO1, TWIST1, WDR19, WDR35, ZEB2, ZIC1, ZNF462

Column: 41467_2021_27402_MOESM4_ESM.xlsx-HCS__coronal_incl_multisuture-ABCC9
Caption: genes have been identified that cause coronal craniosynostosis when mutated in humans5,7 (Supplementary Dataset **2**)  Supplementary Data 2
Genes (55): ADAMTSL4, AHDC1, ALPL, ATR, CDC45, CRTAP, CTSK, CYP26B1, EFNA4, EFNB1, ERF, ESCO2, FAM20C, FBN1, FGFR1, FGFR2, FGFR3, FLNA, GNAS, GNPTAB, GPC3, HNRNPK, HUWE1, IGF1R, IHH, IL11RA, IL6ST, IRX5, JAG1, KAT6A, KMT2D, KRAS, LMX1B, MEGF8, MSX2, NTRK2, P4HB, POR, PPP1CB, RAB23, RECQL4, RSPRY1, SHOC2, SKI, SLC25A24, SMO, SOX6, SPECC1L, STAT3, TCF12, TGFBR1, TGFBR2, TWIST1, ZEB2, ZIC1
